Paper: PMC7131892 (part 159 of 222)
Gene lists read by software from the paper's tables and supplementary files (Rummagene). Names were converted to human gene symbols, whatever the organism studied; row order is not kept.

Column: NIHMS1554664-supplement-Sup_DataSet_4.xlsx-GO_ALS_FB-Unnamed_10
Genes (254): ABCC8, ABCC9, ABL1, ACACB, ACOX3, ACP5, ACTN1, ALOX5, ALS2, ANGEL1, AP2B1, APEX1, APOA5, ARHGAP44, ASB4, ATP1A2, B4GALT7, BAD, BAIAP2L1, BARX2, BAZ1B, BAZ2A, BCAR1, BIRC3, BLOC1S6, BTBD7, BUD31, C1QBP, CALCR, CALCRL, CANX, CAPG, CAV1, CCDC88C, CCL26, CCNB1IP1, CD209, CD44, CD74, CDC6, CEACAM6, CENPA, CFLAR, CFTR, CHMP5, CLASP1, CLEC16A, CPT1A, CREBBP, CRHR1, CRY1, CTSG, CUL1, CX3CL1, CYBA, CYP26B1, DAP, DDX20, DERL2, DHRS9, DLG1, DMXL2, DNAH9, DNAJA1, DNMT1, DPEP1, DRD4, DSP, DVL2, EBI3, EDN1, EP300, ERCC1, ERCC2, EXOC4, EXTL3, FAP, FGF10, FGFR3, FKBP1A, FLT4, FUZ, FYN, GCFC2, GFRA3, GIPR, GLI3, GNAS, GNB5, GRHL2, GUCA1A, GUCA2B, GUCY2C, HBA2, HDAC4, HERPUD1, HGF, HHATL, HMG20B, HRH3, HS3ST2, HYAL2, HYAL4, ICA1, ID2, IGF1, IPO5, ITGAL, JADE2, JKAMP, KCNN2, KDM1A, KDM3B, KEAP1, KPNA3, LBP, LIMA1, LRP6, LTF, MAD1L1, MAEA, MAP4K1, MAPK3, MAPK8IP2, MAVS, MCM3, ME1, MEF2C, MGST1, MKS1, MLH1, MPO, MRE11, MT3, MTMR7, MYLIP, MYLK, MYO16, MYO9A, MYOC, MYOM2, NCAPD2, NCOA7, NDC1, NDE1, NDUFAB1, NMU, NOS2, NPRL3, NR1H4, NTN1, NUCKS1, NUP133, OSBPL7, OXT, P2RX3, P2RX7, PAF1, PAFAH1B1, PALB2, PANX2, PARP9, PAX6, PERP, PGM3, PIAS1, PIK3C2A, PKD1, PKM, PLA2G10, PLA2G3, PLAUR, PMAIP1, POLR3B, POLR3E, PPARGC1A, PRKAR2B, PRSS3, PSEN1, PTPN3, RAD18, RAD51, RALA, RB1CC1, RGCC, RHBDD2, RHBDD3, RHBDF1, RORA, RPL26L1, RPL3, RTF2, RTN4R, SARM1, SCIN, SEC62, SEH1L, SELE, SH2D2A, SH3BP2, SLC11A1, SLC13A2, SLC25A13, SLC25A24, SLC46A1, SLC4A1, SLC9A1, SNX1, SNX11, SOAT1, SOCS2, SOX8, SPI1, SREBF1, SRF, SRRT, ST3GAL1, STRAP, STX10, STX2, SYNE2, SYT1, TAC1, TACC3, TBC1D1, TBXA2R, TCF15, TCF7, TEAD2, TFPI, TGFB1, TGFB2, TIMP2, TNFRSF12A, TNFRSF1A, TRAF3IP2, TRIT1, TRMT11, TULP3, UBE2B, UBR2, USP2, VCAN, VCL, VDR, VMP1, VPS50, WASHC2A, WASL, WNK1, WNT16, YBX3, ZDHHC8, ZNF207

Column: NIHMS1554664-supplement-Sup_DataSet_4.xlsx-GO_ALS_FB-Unnamed_11
Genes (283): ABCC2, ABCC8, ACOD1, ACTN2, ACTN4, ADCY2, AGA, AGK, AGPS, AHR, AKAP8, AKAP8L, ALS2, AP2B1, APOA4, APOA5, ARFGEF1, ARHGAP28, ARHGAP33, ASIC1, ASNS, ATP1A2, ATP2B4, ATXN3, AURKA, B4GALT7, BAD, BAIAP3, BAMBI, BCL2L10, BMP7, BRCA1, BUD23, C1QTNF3, CACNA2D2, CAPN1, CASP8, CASR, CAV1, CAV2, CCL22, CCL7, CCNK, CD38, CD6, CD74, CDHR2, CDK14, CDO1, CHMP5, CHPF2, CIDEA, CLASP1, CLCN3, CLCN6, COL11A1, COMT, CORO1A, COX10, CPB2, CPE, CREBBP, CRKL, CRTC1, CTNNA1, CYBA, CYFIP2, CYP2W1, DBNDD1, DDX5, DHCR24, DLG1, DLX6, DNAH9, DNMT1, DTNBP1, DVL2, E2F2, EDN1, EFNA2, EHD3, ELF5, EP300, ERCC1, ERCC8, ETFB, EXOC5, EZR, F2RL3, FAS, FBLN1, FBXW7, FERMT2, FGF10, FGF4, FKBP1A, FLT4, FSTL3, FUZ, FYN, GAL, GCN1, GLI2, GLI3, GNAI2, GNAS, GNB5, GOLGA5, GOSR2, GPC1, GUCY1B1, GUCY2C, HGF, HIPK2, HMGXB4, HOOK3, HOXA3, HS3ST3B1, HSD17B6, HSPA5, HYAL2, IBTK, ICA1, IFT74, IL20RA, IL23A, IL33, IL33R, INHBA, IPO5, ITCH, ITGA3, ITGAL, KDM1B, KDM3B, KIF14, KIF20A, KLHL42, KPNB1, LAPTM4B, LEPR, LGMN, LIMA1, LYPLA2, MAP2K6, MAPK3, MAPK8IP2, MAPKAPK3, MB, MCAT, MCM5, MCUB, MEF2C, MGST1, MKS1, MLH3, MMP2, MNAT1, MPO, MRPS10, MSH2, MTTP, MUL1, MYOC, MYOM2, MYOT, NDE1, NEDD4L, NHERF2, NME5, NOS2, NPC1L1, NR1H4, NRP1, NTN1, NUCKS1, NUP133, NUTF2, P2RX3, PAFAH1B1, PAFAH1B3, PARD3, PARP14, PARP3, PAX6, PDCD10, PERP, PFN2, PIAS1, PIGQ, PINK1, PLA2G3, PLA2G4C, PLAUR, PNPLA6, POLR2E, POLR3B, PPARGC1A, PPP1R15A, PRM2, PROX1, PSEN1, PSMA6, PTGS2, RAD51, RALA, RANBP9, RDH10, RECQL, REM1, REN, RETSAT, RGS2, RHBDF1, RNASET2, RNF126, RNF19A, RNF216, ROGDI, RORA, RPF1, RPL26, RPL3, RSPO3, SCIN, SELE, SEMA3C, SESN1, SH3GLB1, SIRT1, SIRT2, SLC11A1, SLC25A17, SLC46A1, SLC52A3, SLC6A13, SLC7A8, SLURP1, SNAI2, SNAPC1, SOX8, SPAST, SRF, ST6GAL1, ST6GALNAC1, STAT5A, STX10, STX7, SYNE2, TAC1, TACC3, TACR2, TARBP1, TBX5, TBXA2R, TECR, TFAP4, TFPI, TGFB2, THOC3, THRAP3, TMED2, TNFRSF12A, TNPO1, TRPM5, TTK, TYROBP, UBE2B, VASH1, VCAN, VCL, VDR, VPS35, WAPL, WIZ, WNT5A, XYLT2, YTHDC2, ZAP70, ZBTB21, ZDHHC7, ZNF207, ZNF263

Column: NIHMS1554664-supplement-Sup_DataSet_4.xlsx-GO_ALS_FB-Unnamed_12
Genes (303): ABCC1, ABCC2, ABCC8, ABLIM1, ACACB, ACHE, ACOD1, ACTN4, ACVR1, ADCY2, ADCY7, ADGRL1, ADRB1, AFP, AGO1, AHSA1, AKR7A2, ALDH3B1, ANLN, AP2S1, APOA1, APOA4, APOA5, ARHGAP44, ASPM, ATP1A2, ATP1B3, ATP2B1, ATP2B4, ATP6V0A1, ATP6V0E1, ATP9A, ATXN3, AXL, B4GALT7, BAIAP3, BCAR1, BID, BLOC1S6, BMP2, BNIP1, BRAP, C1QTNF3, CACNA2D2, CACNG3, CAMKK1, CANX, CAPN1, CASP8, CAV1, CCDC88C, CCL17, CCL22, CCL26, CD209, CD38, CD40, CDC50A, CDK13, CELSR3, CENPQ, CHPF2, CLCA1, CLCN6, CNR1, COMT, CORO1A, CPT1A, CRY1, CTNNA1, CTNS, CUL1, CX3CL1, CYBA, CYP24A1, CYTH3, DAZL, DDX5, DEFB127, DERA, DGAT2, DMC1, DNAH7, DNAJC2, DNM1, DNM2, DPEP1, DSG2, ECE1, EDN1, EHD3, ERCC1, F11, FABP1, FAP, FBLN1, FGF10, FGF4, FKBP1A, FOXO3, FOXP1, FSCN1, FUT8, FYN, FZD3, FZD7, GABRA1, GATB, GCDH, GCNT2, GFRA3, GNS, GOPC, GPRC5A, GRHL2, GSS, GUCA1B, H3-3B, HBM, HGF, HMGCS1, HOXA5, HOXD13, HRG, HS6ST1, HSPA5, HYAL2, IBTK, IGF1, IL16, INHBA, ISOC1, ITGB2, ITPKB, JADE2, JKAMP, KDM1B, KIF1A, KIF20A, KLHL22, KPNA1, LBP, LGMN, LIG3, LIMA1, LRP8, LRRC7, LTBP1, LTF, M6PR, MAD2L2, MAP4, MAP4K1, MAPK1, MAPK3, MAPK9, MAPT, MARK2, MAVS, MCAM, MCM10, MCM3, MED24, MET, MKS1, MRC2, MRE11, MRPS24, MSH4, MSX1, MT3, MYCBP2, MYL2, NAB2, NAGPA, NCAPD2, NCK2, NCKAP1, NDE1, NEDD4L, NFKBIA, NMU, NOS1, NOS2, NPC1L1, NR1H2, NR1H3, NR1H4, NSF, NUCKS1, OVGP1, OXT, P2RX7, P3H4, PALLD, PARD3, PARP15, PAX6, PDS5B, PFN2, PIAS1, PIGV, PIH1D1, PIK3C2A, PIK3CG, PIK3R1, PKD1, PLA2G3, PLA2G4A, PLA2G4C, PNKD, POLD1, POLR2F, POLR3E, PSEN1, PSMB1, PTGS2, RAB5A, RAB6A, RAB7A, RANBP1, RB1CC1, RBX1, RGS4, RIC1, RIOX2, RNF126, RNF19A, RNF207, RORA, RPA3, RPL18, RPL3L, RUFY3, RWDD1, SCFD1, SCIN, SDF4, SEH1L, SELE, SENP1, SEPTIN2, SEZ6, SFSWAP, SH3GLB1, SIRT6, SLC11A1, SLC25A36, SLC25A46, SLC46A1, SLC6A7, SLC9A1, SMARCA4, SMARCB1, SMARCD1, SNAP23, SNCB, SPACA3, SPAST, SPTB, SSH1, STARD3NL, STK25, STUB1, SYT1, SYT13, TACR2, TAS2R3, TBXA2R, TFAM, TFAP4, TGFB1, TGFB2, THRA, TIMP3, TMEM38A, TNFSF11, TNPO1, TPR, TRERF1, TRPC7, TRPM4, TRPM7, TULP3, UBE2B, UBR2, UFL1, UGGT2, UNK, UPF1, USP28, VCAN, VEGFA, VPS41, WAC, WNT8A, XRCC3, YBX3, ZAP70, ZBTB38, ZBTB46, ZDHHC2, ZEB2

Column: NIHMS1554664-supplement-Sup_DataSet_4.xlsx-GO_ALS_FB-Unnamed_13
Genes (303): ABCC11, ABCC2, ABCC8, ABCG2, ACACB, ACAD10, ACADVL, ACTN1, ACVR2B, ADAMTS13, ADCY4, AHCY, AIPL1, AIRE, APOA1, APOA4, APOH, ARHGEF10L, ARNT, ASNS, ATP11B, ATP1A1, ATP1A2, BAIAP2L1, BAIAP3, BCAR1, BCL2, BCR, BMP8B, BRCA1, BTBD1, C9orf72, CACNA1G, CALCRL, CAPN1, CASP8, CAV1, CC2D2A, CCL24, CCNB1IP1, CD4, CDC23, CDC25B, CDK13, CEP76, CHPF2, CLCA4, CLCN6, CLTA, CLTCL1, CNR1, COL9A2, CORO1A, CPB2, CPN1, CPS1, CRAT, CREB1, CTNNA2, CTNS, CTTN, CX3CL1, CYBA, CYFIP2, CYP3A43, CYTH3, DEPDC5, DERL2, DNAJC2, DNM2, DNMT1, DRD4, DSC2, DSP, DTNBP1, DVL2, ECE1, EDN1, EFNB3, EHD3, ENO1, EP300, EPCAM, ERCC1, ERCC2, EXOC1, EXOC3L4, EXOC5, FAM20C, FAP, FARP2, FBLN1, FBXO31, FCGR2B, FDFT1, FGF10, FGF6, FKBP4, FOXO3, FOXP1, FUZ, GAB2, GAL, GCH1, GCKR, GCLM, GFRA3, GGTLC1, GLYR1, GNAS, GNPNAT1, GOLGA2, GOSR2, GPC1, GSTZ1, HACE1, HAP1, HBE1, HBZ, HDAC4, HEXB, HGF, HHEX, HOMER2, HPSE, HSD17B3, ICA1, IFT80, IGF1, IGFBP5, IKZF2, IL1B, IL23A, IPO11, IRF3, ISL1, ITCH, ITGAM, JARID2, KCNG1, KCNQ2, KCTD9, KDM4D, KIF1A, KIF20A, KIF2A, KPNA3, KPNB1, LIPC, LRP6, LTF, MAP1LC3A, MAPK3, MAPK9, MAPT, MBD3L3, ME2, MEF2C, MGLL, MMP2, MMP24, MMP25, MNAT1, MT3, MUSK, MYO16, NCK2, NDC1, NDST4, NEDD4L, NFKB2, NGFR, NLRP2, NOS1AP, NOX4, NR1H2, NR1H4, NSF, NUP153, NUP93, ORC3, P2RX3, PALB2, PALM, PAX6, PAX7, PCSK5, PDE10A, PDGFB, PFN1, PHF23, PHYH, PIAS1, PIEZO1, PIGB, PIGQ, PIH1D1, PIK3C2A, PIK3C3, PLA2G2D, PLA2G4A, PLAUR, PLEKHO1, PLXNA4, PMS1, PNPLA3, POLD1, POLR3H, PPARGC1A, PRMT2, PSEN1, PTPN22, PTPRN, PVR, PYHIN1, RANGAP1, RARA, RBX1, RDH5, RGS4, RHOC, RIOX2, RIPK1, RNF216, RNF4, RNF8, RPA3, RPL18, RRP12, RRS1, RWDD1, SCFD1, SEC22C, SETD1A, SETD6, SETDB1, SGIP1, SH3D19, SHC1, SIAH3, SIRT1, SIRT2, SLC25A19, SLC25A36, SLC4A7, SLC6A7, SLC7A5, SLC9A1, SMAD7, SMURF2, SNAI1, SNX5, SOAT1, SPHK2, SPIRE1, SPPL3, SPTLC1, SQSTM1, SRF, STAT2, STAT3, STUB1, SYCE2, SYPL1, SYT1, TAC1, TAS2R4, TBX1, TBXAS1, TCP11, TF, TIMP2, TMEM106B, TNFRSF12A, TNFRSF1A, TNKS, TNPO1, TRAF3IP2, TRMT11, TTBK1, TUBG2, UQCRC1, USP28, VAMP3, VAMP8, VCAN, VCL, VEGFA, VTA1, WDR1, WNT5A, XBP1, XRCC1, XRN1, YIPF1, YKT6, YY1, ZBTB17, ZBTB7B, ZC3H7B, ZDHHC6, ZNF268, ZNF76

Column: NIHMS1554664-supplement-Sup_DataSet_4.xlsx-GO_ALS_FB-Unnamed_14
Genes (304): ABCB11, ABCC11, ABCC9, ABCG8, ACADL, ACP3, ACTB, ADD1, ADD2, AHSG, AKAP1, AKAP8, AKAP8L, AMER2, ANXA2, APEX1, APH1A, APOA4, ASB1, ATG5, ATP1A1, ATP1A2, ATP2B4, ATP8A2, BAG1, BAIAP3, BAMBI, BCL6, BMP8B, BNIP3, C9orf72, CACNB3, CALCR, CALCRL, CAMK2A, CAMK2B, CAPG, CASP8, CASR, CAV1, CBL, CCL26, CCL7, CCN2, CD38, CDC37, CDC6, CDK6, CEACAM6, CHP2, CHRNA3, CIZ1, CLEC4M, CMAS, CNGB1, COL16A1, COX17, CPB2, CPT1A, CREB1, CRISPLD2, CRY1, CTNS, CTTN, CUL1, CX3CL1, CYBA, CYFIP2, CYLD, CYP46A1, DCLRE1B, DERL2, DHX58, DLG1, DLST, DMXL1, DOCK8, DRD4, EEF1E1, ELOVL5, EPAS1, EPO, ERCC1, ERCC2, EZR, FANCD2, FBXW7, FDFT1, FGF9, FKBP8, FLT4, FOXJ2, FOXO3, FOXP1, FUZ, FYN, GABRA1, GALC, GBF1, GCKR, GCLM, GHSR, GNB5, GOLGA5, GOSR2, GPC1, GSK3B, GTF3C1, GUCY2D, H3-3A, H6PD, HADHA, HBG1, HDAC4, HEXB, HGF, HHAT, HMCN1, HOXB3, HS2ST1, HSD17B2, HSP90AA1, HSP90AB1, IARS2, ICAM1, IDI1, IFRD1, IGF1, IGF2BP1, IL10, IL18R1, IL1B, IL24, IL7R, INHBA, IRS1, ITGB2, JAG2, KCNAB2, KCNG1, KCTD17, KDM4D, KIF1A, KPNA1, KPNA3, KPNB1, LDLR, LGALS8, LRP6, LRSAM1, LYZL1, MAP2K6, MAP4, MAPK3, MAPK9, MAPT, MARK3, MAVS, MBD3L4, MDH1, MEIOC, MGP, MGRN1, MKS1, MLXIPL, MMP11, MMP2, MYH11, MYL2, MYLK2, MYO16, MYO5A, MYOC, MYOM2, NCAPH2, NDC1, NDE1, NEDD4L, NISCH, NOS2, NR1H3, NR4A3, NRP1, NTN1, NTN4, NUCB1, OPRK1, OPTN, OSBPL3, P2RX4, PARD3, PCSK2, PCSK5, PDE1A, PHF2, PHYH, PIK3AP1, PINK1, PLA2G15, PLA2G2D, PLAT, PLG, POLR3F, PPARG, PPARGC1A, PPP2R1A, PRAME, PRDX6, PRKAR2B, PRKCQ, PROCR, PROM1, PRSS3, PTGS1, PTGS2, PURB, RAB27A, RAD51, RAD51C, RB1, RDH16, RHOA, RIGI, RIOK3, RNF10, RNF19A, RNF207, RORA, RPF2, RPS6KA2, RTN4R, RUFY3, SCFD1, SEC63, SF3A1, SFRP1, SGTA, SH3RF1, SH3YL1, SHANK2, SHPRH, SIRT1, SLC11A1, SLC13A2, SLC25A19, SLC52A1, SLC75A1, SLC7A14, SLC9A1, SMARCA4, SMPD3, SNAP25, SNAP29, SNCAIP, SNW1, SNX8, SP100, SPAG5, ST6GALNAC1, STAG3, STIM2, STMN1, STRA6, STUB1, STX1B, STYK1, SYNE2, SYT1, SYT13, TAC1, TAS2R5, TBC1D20, TBP, TBX15, TCF15, TGFB1, TGFB2, TGM2, THRAP3, TIMP2, TMED2, TMEM161A, TMEM33, TNFRSF1A, TOP2A, TOR1A, TP53BP1, TP63, TP73, TRPV4, TSPO, UBB, UBE2R2, UFL1, USP13, VCPIP1, VCPKMT, VDR, VIL1, VPS29, VTA1, WAPL, WASL, XRN1

Column: NIHMS1554664-supplement-Sup_DataSet_4.xlsx-GO_ALS_FB-Unnamed_15
Genes (290): ABCB11, ABCC2, ABCC8, ABCC9, ACACB, ACADM, ACP3, ACTN2, ADCY3, ALDH3A2, ALKBH1, AP1AR, AP3B2, AP3D1, APC2, APOA1, APOA2, AQP6, ARHGAP44, ASF1B, ATP11B, ATP2B4, ATPSCKMT, ATR, BAX, BCAR1, BCL2L10, BET1, BMP4, C1QBP, CACNA2D2, CAPZB, CASP8, CCL2, CCZ1, CD209, CD6, CDK13, CDK5R1, CDT1, CEP68, CHADL, CHMP2B, CNP, COMT, CORO1A, COX15, CRY1, CRYAB, CTNNA2, CTSL, CTTN, CYBA, CYGB, CYP19A1, CYP2D6, DCSTAMP, DDHD2, DKKL1, DNAJA1, DNAJC2, EDN1, EHD3, EIF4G1, ELMOD3, EP300, EPHA2, EPHA4, EPN1, ETV7, EZH1, F11, F7, FABP1, FBXW11, FBXW7, FCGR2B, FERMT2, FGF10, FOXA2, FOXO3, FOXP1, GAB2, GHSR, GLI3, GNAI1, GNAS, GNPDA1, GOPC, GPC1, HBD, HDAC4, HGF, HMG20B, HOOK3, HOXA1, HPN, HS3ST3A1, HSP90AA1, HSPA5, HSPA8, HYAL2, IGF1, IL10, IL17F, IL1B, IL23A, IL36RN, INHBA, IPO11, IRS1, ITGAM, ITGB2, JAK2, JUP, KCND3, KDM3B, KDM4E, KIF11, KIF13A, KIF22, KIF9, KLHL10, KPNA1, KPNB1, LILRA1, LRP6, LTBP1, LTF, LYPLA2, MAEA, MAGI3, MAP3K9, MAP4, MAPK14, MAPK3, MAPT, MARK2, MCPH1, MDM2, MKS1, MMP9, MOV10L1, MRE11, MRPS34, MTR, MYBPH, MYH11, MYLK, MYO16, MYO9A, NCAPD3, NDST1, NECAB2, NEDD4, NEDD4L, NEIL3, NFE2L2, NHERF1, NNT, NOS2, NPPB, NRXN3, NSMAF, NUCKS1, NUP153, NUP93, NUP98, OPTN, OSBPL3, OXT, P2RX1, P2RY6, PARD3, PAX2, PAX8, PDE8A, PDGFB, PEX12, PFN2, PHF2, PHOX2B, PIGS, PIH1D1, PINK1, PIP5K1B, PKN1, PLA2G12A, PLA2G4C, PLA2G6, POLR1G, POLR2E, POLR2K, PPARD, PPARGC1A, PPFIA1, PPIL2, PPP1R15A, PPP2R1A, PRDX6, PRKAA2, PRMT2, PROM2, PROX1, PSEN1, PTGES3, PTGS2, PTPN22, RAD51C, RANGRF, RBFOX2, RBX1, RC3H2, REEP2, RHOA, RHOC, ROR2, RPL12, RPL23, RPS27A, SBNO2, SCN1A, SCN4A, SDR9C7, SEC61B, SELE, SEMA3A, SERPINE1, SH3YL1, SIRT1, SIRT4, SIRT6, SIX4, SLC1A3, SLC25A19, SLC25A23, SLC45A3, SLC7A9, SLC9A1, SMAD7, SMARCD1, SNAI2, SNAP29, SNCA, SPDL1, SREBF1, SRF, ST3GAL6, ST6GAL1, STARD3NL, STRA6, STX6, SYT13, SYT4, SYT7, TBPL1, TBXA2R, TEAD2, TGFB1, THADA, TIMP2, TNFRSF1A, TNNT1, TNRC18, TOP1, TP53, TRIM32, TRPM5, TSHB, UBR2, UNC13D, USH1G, USP13, USP36, VMA12, VPS29, VPS35, VPS53, WASL, WDR59, WIPI1, WNK1, XBP1, XRCC1, XRCC3, YTHDC2, YWHAG, ZAP70, ZBTB7B, ZDHHC4

Column: NIHMS1554664-supplement-Sup_DataSet_4.xlsx-GO_ALS_FB-Unnamed_16
Genes (285): ABCA2, ABCC2, ABCC9, ABCG1, ABL1, ACADS, ACOD1, ADAM19, ADAMTS12, ADCY7, ADCYAP1R1, AKR7A2, ANLN, APEX1, ARFGEF1, ATP8B1, ATXN3, BAIAP3, BARX2, BID, BLOC1S6, BMP2, BMP4, CA11, CACNA2D2, CAMTA1, CAPG, CAPN1, CAPZB, CAT, CAV1, CAVIN1, CC2D2A, CCDC63, CCL7, CCL8, CCN2, CCND1, CCNE2, CD200, CD74, CDC23, CDK2, CDKL3, CDKN1B, CELF4, CELSR1, CHMP5, CIRBP, CLCN6, CLTC, CMA1, CNGB1, CNP, COL23A1, COMT, CRHR1, CTNNA1, CTSA, CTSC, CX3CL1, CYBA, CYP24A1, CYP4F2, DHRS9, DLD, DLX5, DNM1L, DRD2, DRD4, DTNBP1, DYRK1A, EARS2, EDN1, EFNB2, EIF2AK4, EPDR1, ERBB3, EXOC5, FABP1, FAS, FBXW11, FCGR2B, FGF10, FGF12, FOXP1, FXN, GAB1, GBF1, GIPC1, GLI3, GLRA1, GNAI1, GOLGA7, GRM1, GUCY1A2, H3-3A, HAP1, HDAC1, HEXB, HEYL, HOMER3, HRG, HSP90AB1, HSPA8, HSPE1, HYAL2, ID3, IFIH1, IFNK, IGF1, IGF2BP1, IL1RN, IL33, INPP5K, IRAK3, IRS2, ITGAM, ITPKB, KCNE3, KCNN2, KCNQ2, KDM4E, KEAP1, KIF11, KIF13A, KIF21A, KIF26A, KIF2A, KLC3, KPNA1, KPNB1, KRT6B, LACRT, LBP, LGMN, LMAN1, LRRK2, MAPK3, MAPK6, MAPKAPK2, MAPT, MBD3L3, MCM10, MED24, MEF2C, MERTK, MGAT4A, MLH1, MMP24, MSH3, MT3, MTHFD1, MYO9A, MYOC, NDST1, NDST3, NEDD4, NEDD4L, NFE2L2, NFIL3, NGF, NOS1AP, NPRL3, NRP1, NSD2, NUFIP1, NUP107, NUP133, NUP153, OGDH, OSBPL8, OSR1, OVGP1, P2RX1, P2RX3, PANX1, PASK, PBLD, PDGFB, PEX7, PFKFB3, PI4K2B, PICALM, PIGH, PIK3C2A, PIK3C3, PIP4K2C, PKD1, PKM, PLA2G10, PLA2G12A, PLA2G4A, PLA2G5, PLS1, PMAIP1, PNPLA5, POFUT1, POLN, POLR2F, POLR3A, PPARG, PPARGC1A, PPM1A, PPP1R15A, PPP2R3C, PRKAR1A, PROX2, PSD, PTGS2, PTPN3, PTPRN, RAB21, RAD51, RB1, RB1CC1, RGCC, RHOA, RIOK3, RNF10, RNF126, RNF19A, RORA, RPGRIP1L, RPL23A, RPS27A, RPS6KA1, RRAGD, SCNN1G, SDF4, SDR16C5, SELP, SEPTIN2, SFRP2, SHISA7, SIRT6, SIX1, SKP1, SLC1A3, SLC25A23, SLC25A25, SLC45A4, SLC4A7, SLC5A6, SLC9A1, SMARCA4, SMARCE1, SNAI2, SNCA, SNX3, SNX5, SPAG4, SPAST, SPI1, SPRED2, SRI, SRPK1, ST8SIA4, SUFU, SULT2B1, TACR2, TBC1D10A, TBXAS1, TGFB1, THRA, TNFAIP1, TNK2, TPR, TRAK2, TRIB1, TRIM14, TSPO, UAP1, UBC, UBE2S, UBR2, UPK3A, USP13, VAMP1, VASP, VEGFA, WASL, XBP1, XIRP2, ZEB2

Column: NIHMS1554664-supplement-Sup_DataSet_4.xlsx-GO_ALS_FB-Unnamed_17
Genes (280): ACO1, ACTA1, ACTN2, ACVRL1, ADAM17, ADAM2, ADCY8, ADD1, ADH1A, ADNP, ADORA1, ADRB1, AGR2, AHNAK, ALX4, APBA2, APLP1, ARFGEF1, ARL6IP5, ASIP, ASS1, ATF6, ATG14, ATP8B1, AVP, AXL, B4GALT1, BAIAP3, BAZ2A, BEST2, BMP2, BMP5, BUD23, CAPN3, CASP8, CBLN1, CCL1, CCS, CD320, CD74, CDC37L1, CDCA3, CDH3, CGA, CHAT, CHN1, CLCA1, CLDN18, CLIC5, CLTCL1, COL11A1, CPB2, CS, CST1, CTBS, CTNNA1, CTNNA3, CTSA, CTSK, CYBA, CYP4A11, DERL2, DLAT, DLG1, DNAJA1, DNM2, DPEP1, DPY19L2, DRD3, DSP, EDN1, EGR1, EHD3, ERBB3, ESRP2, EXOC8, FAP, FBXO5, FBXW11, FBXW7, FDFT1, FGF10, FGF20, FGF6, FGF9, FGFR1, FKBP1B, FOXA1, FOXN3, FOXP1, FYN, GAB2, GAL, GALC, GAS2L3, GGT1, GHRL, GIPC1, GIPR, GLI2, GORAB, GPI, GPRC5A, GUCY1B1, HACE1, HAP1, HARS2, HCLS1, HDAC4, HIRA, HMOX1, HOMER2, HOOK3, HOXA1, HOXD3, HSP90AA1, HTR2A, HYAL2, ICAM1, IL10, INPP4A, INSRR, ITCH, ITGAV, IVD, JADE2, JKAMP, KCNH4, KCNQ2, KDM1B, KDM3B, KIF11, KIF20A, KIF21A, KIF2A, KLF4, KLHL2, KMT5B, KNG1, LAMTOR1, LEPR, MAN2A1, MAP2K6, MAPK1, MAPK8, MAPT, MARCHF5, MAVS, MCL1, MCM3, MIB1, MSH4, MSH6, MYO16, NCK2, NCKAP1, NDST2, NDUFS1, NF2, NFATC1, NFE2L3, NFKBIA, NOTCH3, NRAP, NSF, NUP133, NXNL2, OSBPL8, P2RX3, PABPC1, PAEP, PAFAH1B1, PARP14, PAX2, PBLD, PCSK5, PDCD2, PDE1B, PFN1, PGAP6, PGLYRP3, PHF2, PHGDH, PIGS, PIGU, PIK3R1, PINK1, PKD1, PLA2G2D, PLA2G4C, PLA2G5, PLEKHM1, PLG, PLXNA4, PNPLA3, POLR3H, POLR3K, POMGNT1, POU2F2, POU3F3, POU4F1, PPARGC1A, PPIE, PPP2R1A, PPP5C, PSD, PSEN1, PTGES3, PTPN22, RAB27A, RAB33B, RANBP6, RANGRF, RB1, RCOR1, RELA, RIGI, RIPK2, RNF126, RPL23, RPS5, RRAGA, RRAGD, RTN4, SCGB1A1, SEC31B, SETD1A, SIGLEC1, SIRT1, SIX1, SLC12A2, SLC25A25, SLC25A4, SLC26A3, SLC4A7, SLC6A16, SLC9A1, SLCO1A2, SMYD2, SNAI2, SNX10, SOX9, SPACA3, SRF, SRI, ST3GAL5, STARD4, STUB1, STX10, STX18, SYDE1, TAF4B, TBC1D30, TBPL1, TCF7, TGFB1, TLL2, TMEFF2, TNPO3, TOP2B, TP63, TPX2, TRAF2, TRPM7, TTC1, TWSG1, UBC, UBE3D, VPS26A, VPS26B, VPS35, WASL, WDR48, WNT3A, WNT9B, XPA, XRCC1, YBX3, YTHDC2, ZFAND5

Column: NIHMS1554664-supplement-Sup_DataSet_4.xlsx-GO_ALS_FB-Unnamed_18
Genes (272): ABCA7, ABCD3, ABHD3, ACAD8, ADAM19, ADCY3, ADCY4, ADGRL1, ADRA1A, ADSS2, AGRP, AIFM2, AKR1C3, ANO2, ANXA2, AP3B2, APOA5, APOB, ATP6V0A1, AURKA, B4GALT1, B4GALT6, BCL10, BET1, BMP4, BRCA1, BST1, BTBD1, C1QBP, CABP1, CACNG5, CADPS2, CAMK2A, CAPZB, CAT, CAV1, CAV2, CCDC47, CCL20, CD2, CD40, CD96, CDC42, CDK2, CDK4, CDK5RAP1, CDK9, CEACAM5, CELF2, CELSR1, CENPT, CHD8, CHRNA3, CLCA4, CLNS1A, COMT, CPSF4, CRACR2A, CREB3L3, CRY1, CSF1, CTBP1, CTNNA2, CTSS, CUL1, CYBA, CYP2W1, DDX5, DEFB127, DERL2, DKKL1, DLG1, DNAJB1, DRD4, DUOX2, DYRK1A, EDEM2, EDN1, EGR1, ENPEP, EPHA2, EPHA7, ETFBKMT, F7, FABP5, FANCI, FBXW11, FCN1, FGF1, FGF10, FOXF1, FOXO3, FSTL3, FYN, GBX1, GDF1, GDNF, GJA1, GLI2, HAMP, HCK, HDAC1, HEMK1, HGF, HNRNPD, HNRNPL, HOXD3, HRG, HS6ST3, HSP90AA1, HTT, HYAL2, IL1B, IL2RA, IPO5, ITCH, ITFG2, ITGA4, ITGB2, KIF14, KIF20A, KIF21A, KITLG, KLHL10, KLHL42, KLHL5, KPNA2, KPNB1, LGMN, LIMA1, LMBRD1, LRP1, LRP6, LRRC10, LTF, LZTS1, MAP2K5, MAPK9, MARK2, MBD3L4, MEF2C, MET, METRN, MMP11, MR1, MRE11, MRPL28, MSH2, MYL2, MYO1A, MYOC, NAPA, NCS1, NDE1, NDFIP1, NDRG4, NEDD4L, NFKB1, NOD2, NOS1AP, NOS2, NPR2, NPTX2, NR1H4, NSF, NTN1, NUP153, NUP50, OGN, OPA1, OXT, P2RX1, P2RX7, PCSK9, PDGFB, PGAP6, PHLDB2, PHTF1, PI4K2B, PIGV, PLAU, PLEKHA1, PLOD1, PLXNA4, POLR2H, PPARG, PPP2CA, PRDM1, PRDX6, PREX2, PRM3, PRMT2, PRRX1, PTGDS, PTGS2, PYGL, RAB21, RAB27A, RAB27B, RAB6B, RAD51, RAE1, RBFOX2, RBX1, RDH10, RDH8, RHBDD3, RIGI, RPS27A, RRAGA, RSPH4A, RTP1, RUFY3, RUNX3, SAR1A, SDHA, SGIP1, SH3BP1, SHPK, SIRT1, SIX4, SLC11A1, SLC17A7, SLC25A4, SLC35A3, SLC4A8, SLC6A7, SLC9A1, SLCO1A2, SMARCD3, SMURF1, SNCA, SNCAIP, SNCB, SNX1, SNX33, SNX6, SOX2, SPPL2A, ST8SIA5, STARD5, SUB1, TARS1, TBP, TCP1, TELO2, TGFB1, TGFB2, THRA, TNNT1, TNP2, TP73, TSPO, TTK, TULP3, UBB, UBE2B, UCHL1, URB2, VAMP5, VANGL2, VIL1, VPS29, VPS35, WAPL, WHAMM, XRCC3, XRN1, ZDHHC7, ZDHHC8, ZNF365, ZNF516

Column: NIHMS1554664-supplement-Sup_DataSet_4.xlsx-GO_ALS_FB-Unnamed_19
Genes (265): ABCA2, ABCD3, ABCD4, ABHD3, ACACB, ACOX1, ACP5, ACTN4, ADAM15, ADAMTS6, ADCY9, ADD2, ADH7, AKR1C2, ANK2, ANXA2, APOA4, APOA5, APOL1, ARSA, ATP1A3, ATP1B3, ATP2B1, ATP2C1, ATP8A2, ATXN3, AXL, BET1, BLOC1S6, BMP7, BRAP, CACNB3, CADM4, CALB1, CALHM1, CAMTA2, CAPZA1, CASP9, CAV1, CAV2, CCL2, CCNA2, CCRL2, CD44, CD59, CDKN1A, CGA, CHCHD3, CHGA, CHMP4B, COL1A1, COLGALT1, COMT, CPB2, CPT1C, CRH, CS, CTCF, CTNNA2, CTSB, CTSG, CUL1, CYBA, CYP2C18, DAP, DARS1, DCHS1, DDX5, DEFA5, DEFB127, DHCR24, DHX58, DLG1, DNAH7, DNAJC3, DNM1, DNM2, DOCK4, DSC2, DTNBP1, DYNLL2, E2F1, ELL, ELP1, EPO, ERBB3, ESR1, ETFA, EXOC2, F12, FCGR2B, FER, FGF9, FGFR3, FN1, FOXO1, FRY, FXN, GAB2, GABARAPL2, GAL3ST1, GAS2L3, GDF1, GDF15, GIPC1, GIPR, GLI2, GOLGA7B, GRB10, GSDMD, GUCY2D, HAS3, HDAC9, HIKESHI, HMOX1, HOMER2, HSPA5, HSPA8, HSPH1, ID3, IDH3B, IFIT1, IFT20, IL23A, INF2, IPO5, IREB2, ISL1, ITCH, ITGA6, KCNK16, KCTD10, KEAP1, KPNA1, KPNA7, KPNB1, LARS1, LNPEP, LRP2, LRRK2, MAP4K5, MAPK3, MDM2, MEGF8, MEIOC, MFNG, MGAT4A, MLH3, MMP2, MNT, MOXD1, MSH2, MSH3, MT3, MTDH, MXD1, MYCN, MYH7B, MYOC, NAGK, NAPA, NAPEPLD, NCK2, NCOA1, NEDD4, NFKB1, NIPBL, NOLC1, NR1H4, NR4A3, NRXN3, NUP188, NUP54, NXNL2, OXT, P2RX3, PARP9, PBXIP1, PCSK6, PDE4A, PDPN, PGLYRP3, PICALM, PIGL, PIGV, PIK3CA, PIK3CD, PINK1, PITPNM2, PLA2G2F, PLA2G3, PLAT, PLBD1, PLXNA2, POLQ, POLR3D, POT1, PPARGC1A, PSEN1, PSEN2, PSMC5, PTGS2, PTPN22, PTPN3, PTPRN, PXDNL, RAB10, RAB3B, REST, RHBDF1, RHOA, RHOBTB3, RIPK2, RNF2, RPL26, RPS27A, SAR1A, SCN1B, SDCBP, SENP1, SFRP1, SHC1, SLC23A1, SLC30A9, SLC35B2, SLC4A8, SLC6A16, SMAD3, SMO, SMURF2, SMYD1, SNAPIN, SPAST, SPHK2, SRF, SSC5D, ST6GAL1, STAG3, SYNE2, SYT1, TBC1D5, TEAD2, TGFB3, THY1, TMED2, TMED5, TNFSF13B, TNP2, TP63, TP73, TRIM32, TRIM50, TRIM62, TRIOBP, TSNARE1, UBE2D4, UNC13D, VEGFC, VTN, WASF2, WASL, WDR3, XBP1, ZBTB7B, ZNF76

Column: NIHMS1554664-supplement-Sup_DataSet_4.xlsx-GO_ALS_FB-Unnamed_20
Genes (260): ABCG8, ACHE, ACOD1, ACOX1, ACOX2, ACTN4, ADD2, ADH4, ADRA2A, AHCTF1, AHCY, AKR1C2, ALOX12, ALOX15, ANK2, ANP32B, ANTXR1, AP1M1, APOA4, APOB, ARAP1, ARB2A, ARL6IP1, ASAH1, ASF1B, ASIC1, ATP12A, ATP1A3, ATP2B4, ATP2C1, AVP, AXL, BACH2, BAX, BCL2, BMP8B, BRD8, C5AR2, CACNA2D2, CALCA, CAMK2B, CASR, CAV1, CAV2, CCAR2, CCN2, CCR2, CD2, CDC23, CDC45, CDK9, CDKN2A, CHRNA3, CHST11, CLEC16A, COCH, COL2A1, COMT, CORO1A, CRTAM, CSK, CTTN, CWH43, CYGB, CYLD, DAZL, DENND4C, DMC1, DNAH7, DNAJB1, DNM1, DNM1L, DNM2, DRD2, DRD4, DROSHA, DUOX2, DYNLRB1, EFNA3, EHD2, EIF2AK1, EP300, ERBB3, ETS1, F11, FANCD2, FARSB, FGF10, FGF12, FHIP1B, FOXA1, FSD1, FURIN, GDF11, GDF15, GLI3, GNAI2, GNB5, GOLGA3, GOPC, GRAMD4, GRHL2, GRIK5, GTSE1, GUCY1A1, HACE1, HILPDA, HOOK3, HPN, HRH3, HTR2B, IDE, IGF1, ITCH, ITGB3, JAK2, KANK1, KCNN2, KEAP1, KIF22, KL, KLF4, KMT2A, KPNA2, KPNA4, LALBA, LEO1, LFNG, LGMN, LIMK1, LRP1, LRSAM1, MAD2L2, MASTL, ME2, MEF2C, MEN1, MGAT1, MGRN1, MMP3, MMP9, MOBP, MSH6, MSX1, MTFR1, MTHFD1L, MTPN, MYDGF, MYLK, NFKB1, NFYC, NIPBL, NIPSNAP2, NOS1, NR1H4, OPRK1, ORMDL1, OSBPL8, P2RX3, P2RX7, PCGF6, PCSK9, PDS5A, PFN2, PI4KA, PIGH, PIK3CA, PIK3CD, PIMREG, PINK1, PLA2G12A, PLA2G2F, PLA2G4D, PLAT, POLB, POLN, POLR1C, PPIF, PPM1A, PPP1R9A, PPP2R1A, PRKAA2, PRRT2, PRSS8, PTGES3, PTPN14, PXN, QSOX1, RALB, RANGRF, RC3H2, RGCC, RHOA, RNF14, ROGDI, RPL6, RRAGC, RTN4R, RTP2, SCN11A, SCNN1A, SDF4, SENP1, SERPINE1, SERPING1, SFRP1, SGCA, SH2B3, SH3BP1, SH3YL1, SIRT1, SLC11A1, SLC12A2, SLC22A13, SLC25A32, SLC37A1, SNX1, SOD3, SPO11, SPP2, SQSTM1, SRF, ST3GAL6, STX1A, STX7, SYT1, TAB2, TARDBP, TBC1D10B, TBP, TEAD2, TERT, TFR2, TGFBRAP1, THBS4, TMED2, TMEM33, TMEM97, TNFAIP3, TNIP3, TP53BP1, TP73, TRIB2, TRIP13, TRPA1, TRPM7, TSG101, UBB, UBE2B, UCN, USP13, USP28, VDR, VPS35, WASL, WHAMM, WNT3A, XYLT1, YBX3, ZDHHC5

Column: NIHMS1554664-supplement-Sup_DataSet_4.xlsx-GO_ALS_FB-Unnamed_21
Genes (250): A1BG, ABCC9, ACAD9, ACOX2, ACVR1B, ADAM17, ADCY1, ADCY3, ADRA2A, AGBL5, AHNAK, AKAP8, AP2A2, AP3D1, APOC3, ARCN1, ARFGAP1, ARHGDIB, ASAH1, ASB1, ASNS, ATF1, ATP1A2, ATP2B1, ATP6V1G1, AVP, BAIAP3, BCAR1, BCL2, BIRC2, BMPR1A, BTBD1, C7, CAPN3, CAT, CAV1, CCL25, CCNB1IP1, CCT6B, CDH3, CDKN1B, CFL1, CHFR, CHRNB4, CLASP2, COBL, COCH, COG3, COMMD7, CPZ, CTNNA2, CTSA, CTTN, CXCL12, CXCR2, CYP2D6, CYP2W1, DAAM1, DERL2, DLG1, DNAJA1, DRD1, DTD2, EDN2, EDN3, EEF2KMT, EMILIN1, ERCC2, ERCC5, ETV3, FABP1, FBLN1, FBXL19, FBXW7, FGF22, FGFR3, FNTA, FOXA2, FOXF1, FOXO1, FSTL4, GAA, GAB1, GALNT16, GAPDHS, GCN1, GDF11, GFPT2, GIPC1, GPER1, GPI, GPS2, GTF3C2, GUCA1A, HBA2, HBQ1, HDGFL3, HES7, HHEX, HMGCS1, HMOX1, HPN, HTR2A, HTRA1, HYAL2, IER5, IFIH1, IGSF9, INPP5F, IRAK3, ISL1, KCNAB2, KCNK1, KDM2B, KEAP1, KIF3A, KLB, KLC1, KLHL42, KPNA7, KPTN, LGALS9, LRP8, MAPK3, MAPK7, MARK2, MC4R, MEF2C, MMP15, MSH2, MSH4, MT3, MYOT, MYRIP, NACC2, NCAPH, NCK1, NCOA1, NECTIN1, NNAT, NPY2R, NRP1, NUP133, NUP205, OPRM1, OR51E2, OSBPL3, OXT, P2RX1, P2RX7, PAX2, PDPN, PEF1, PFN2, PIGU, PIK3R2, PITPNM3, PLA2G4D, PLA2G5, PLB1, POLR2L, PPARGC1A, PPP1R9B, PRKAA1, PSEN1, PTGES3, PTPN3, PTPRN, PXDNL, PYHIN1, RAB6A, RAB7A, RABGEF1, RAD23B, RANBP1, RASGRP2, RDH10, REN, RNASE3, RNF207, RNF7, ROR2, RPGRIP1L, RRAGD, SCFD1, SCYL2, SDHA, SEC24B, SEL1L, SEMA3C, SERPINF2, SFPQ, SFRP4, SIRT1, SIRT2, SLAMF1, SLC11A1, SLC19A1, SLC25A17, SLC25A32, SLC33A1, SLC66A1, SLC9A3, SMAD9, SMARCB1, SMC3, SMOX, SMURF2, SNX10, SNX27, SPI1, SQSTM1, SRF, SSH1, ST3GAL4, STK3, SUCO, TAS2R41, TBC1D12, TBK1, TGFB1, TMBIM6, TMED2, TOMM40, TOP2A, TP73, TRIM32, TSPO, TUBB6, UBC, UBE2B, UFL1, UNC13D, USF1, USP13, VAMP3, VCAN, VCL, WFS1, WNK1, WNT5A, WNT5B, WNT7A, XRCC3, XRN1, YKT6, ZBTB49, ZDHHC1, ZFYVE16, ZNF639

Column: NIHMS1554664-supplement-Sup_DataSet_4.xlsx-GO_ALS_FB-Unnamed_22
Genes (256): ACACB, ACADSB, ACOD1, ACP5, ACTN1, ADARB1, ADD1, ADORA1, AKAP6, AOPEP, APOA1, APOA2, APOA5, ARAP2, ARHGEF2, ARNT, ARRDC3, ATP1A2, ATP2B4, ATP8A2, ATXN3, AURKA, B4GALNT1, BECN1, BMP7, BRAF, C1QBP, CACNB3, CALCRL, CAMK2A, CAMK2B, CAPZA1, CASP8, CAV1, CCL21, CCL24, CCNT2, CCT7, CD48, CD74, CDC23, CDH2, CELSR1, CHAT, CHIT1, CHMP5, CHRNA4, CNIH1, CRKL, CSPG4, CTNS, CTTN, CYGB, DBF4B, DCLRE1C, DEFB4A, DGKD, DNAJC3, DNM1, DNM1L, DRC9, EDEM2, EIF3B, ELOVL1, EP300, EREG, ESR1, ETFDH, FBXW7, FGF5, FGF9, FGFRL1, FGG, FH, FKBP1A, FOXC2, FOXP1, GCSAM, GIPC1, GIPR, GNAI2, GNAS, GOSR2, GPI, GPLD1, GRM6, GRWD1, GSC, HAS1, HBG2, HCAR2, HDAC4, HES2, HIBADH, HIRA, HMGCR, HNRNPA2B1, HSD17B1, HSD17B6, HSPB1, IL17RC, IL1B, ING2, INHBA, INO80, INPP5A, ISL1, ISLR, IVNS1ABP, KAT2A, KBTBD8, KCNC2, KCNG1, KCNT1, KDELR2, KDM2B, KIF13A, KIF1A, KIFAP3, KLHL18, KLHL21, KLHL22, KLKB1, KPNA4, LHX5, LRCH4, LRRK2, MAPKAPK2, MAPT, MDFIC, ME2, MLH3, MSTN, MTMR2, MYDGF, MYO1A, MYO9A, NCF4, NDE1, NECTIN2, NEDD4, NFAT5, NLK, NOX4, NPPB, NPR1, NUP35, OGN, ONECUT2, OVOL2, OXT, P2RX3, P2RY6, PARD6A, PDAP1, PDCD1LG2, PDE5A, PDGFB, PEX6, PGAP6, PHPT1, PIAS4, PIK3C3, PLA2G4A, PLA2G4F, PLB1, PLCG2, PMAIP1, POLR3C, PPARD, PPARGC1A, PPP1R15A, PRKAA1, PRKAA2, PRKCQ, PRMT1, PTGS2, PTPRN, QRSL1, RAB3GAP1, RAD51, RAMP2, RARRES2, RB1, RBM25, REC8, REM1, RHOC, RIPPLY2, RND2, RNF25, RPH3A, RPLP0, RPS6KB1, RXRA, S1PR1, SEMA5A, SENP1, SENP2, SENP6, SERPINE1, SETMAR, SEZ6, SFRP1, SHC1, SIRT6, SLC10A1, SLC12A3, SLC25A33, SLC33A1, SMARCA4, SMPD3, SPIRE1, SPTLC1, SREBF1, SRI, ST8SIA1, STAT3, STX1B, SYNE2, SYT13, TAS2R40, TBC1D20, TBK1, TEAD1, TFCP2L1, TGFB1, TGFBRAP1, TIMP2, TIMP4, TMEM38A, TNC, TOMM20, TP53BP1, TP53INP1, TP63, TSPO, TWIST1, UBE2B, UGGT2, UNCX, USP8, VASH1, VIL1, VPS26B, VPS29, WASL, WNT2, WNT5A, WT1, XBP1, XPC, ZBP1, ZDHHC12, ZFAT, ZNF639

Column: NIHMS1554664-supplement-Sup_DataSet_4.xlsx-GO_ALS_FB-Unnamed_23
Genes (239): AARS1, ABLIM1, ACAD11, ACADM, ACO2, ACTN4, ACTR10, ADAM11, ADCY5, AGL, AIMP2, AKAP1, AP3D1, APOA4, APOA5, AQP9, ARNT, ASF1A, ATP1A2, ATP6V0E1, ATR, AURKA, AZU1, BAG5, BAIAP2L2, BMP4, C1QBP, CACNG5, CALR, CAMK2A, CAPG, CASR, CAV1, CCBE1, CCNT1, CD164, CD36, CDC25B, CDH17, CDK4, CDK5, CEACAM1, CHFR, CLASP1, CLEC5A, CNOT3, CNP, COL11A1, CORO1A, CRHR1, CUBN, CYBA, DHX58, DMC1, DNMT1, DYNC1I2, E2F8, EDN1, EIF4G2, EMG1, EML6, ENTR1, EXOC8, EZR, FAAH, FABP1, FANCC, FASLG, FBXL19, FGA, FGF21, FGF4, FGF9, FGFR1, FKBP1A, FOXA1, FOXF1, FSCN1, GBP1, GNAI2, GOPC, GPAM, GPSM2, GUCY1A2, HAS3, HGF, HIF1AN, HOOK3, HOXA5, HOXB3, HRH2, IDH1, IFT54, IGFBP5, IMPDH1, INHBE, IP6K2, JPH3, JUP, KCNA2, KCNIP3, KCTD17, KEAP1, KIF13A, KIF1A, KLF6, KLHL24, KLHL42, KPNA3, KPNA4, KPNA5, LARGE1, LARS1, LBP, LEO1, LGALS9, LIMK1, LPO, LRRFIP1, LTBR, LZTS3, MADCAM1, MAPK3, MEGF8, METTL21C, MIOS, MMP9, MNT, MSTN, MSX1, MT3, MTMR2, MYDGF, MYF6, MYH11, NAGPA, NCK2, NCSTN, NGFR, NLE1, NOA1, NOS1, NR1H4, NRXN3, NUCB1, NUCKS1, NUP93, OGN, OXT, P2RY12, PAX2, PCM1, PCSK7, PERP, PFN2, PHLDB2, PHYH, PIK3C2G, PIN1, PKN1, PLA2G1B, PLA2G4F, PLAAT4, PLG, PLPP1, PMS2, PODXL2, PPP2CA, PRKACB, PRKCG, PRLR, PTPRN, RAB30, RAB3GAP1, RAB6A, RANBP6, RAPGEF4, RECQL4, RHOA, RNF126, RO60, ROR2, RORA, RPL3, RPS27A, RUNX2, SCAP, SDR16C5, SERPINF2, SHANK2, SHH, SIRT1, SLC10A1, SLC12A1, SLC1A1, SLC25A33, SLC25A42, SLC39A9, SLC6A15, SMPD2, SMU1, SNX1, SNX29, SORL1, SPAG4, SPTBN1, SREBF1, ST8SIA4, STAG1, STAT6, STK24, STUB1, STX2, TAB1, TACR1, TACR3, TACSTD2, TESK1, TGFB2, TIMP3, TMEM150C, TMEM170A, TNFRSF1A, TOP2A, TP53INP1, UGDH, UGGT1, VEGFA, VTI1B, VTN, WDR24, WNK1, WNT11, XBP1, XCL1, XRCC3, YIPF1, YY1, ZDHHC3
